Paper: PMC11337928
Source: Rummagene, which extracts columns of genes from supplementary tables. Genes are given as human symbols even where the study used another organism, and not in the table's order.

Column: CAC2-44-855-s001.xlsx-Table_S3-Supplementary_Table_S3_Identified_proteins_in_the_mass_spectrometric_analysis
Genes (274): A2ML1, ACLY, ACO1, ACTB, ACTBL2, ACTN1, AHCY, AHNAK, AKR1B10, ALB, ALDH9A1, ALDOA, ALOX12B, AMY1A, ANXA1, ANXA11, ANXA2, AP2B1, APOA1, APOA2, APOD, ARCN1, ARG1, ATP5F1A, ATP5F1B, AZGP1, BLMH, BPIFA2, CA6, CACNA1E, CALML3, CALR, CALU, CASP14, CAT, CCT8, CDCA3, CPSF7, CST4, CST6, CSTA, CSTB, CTNND1, CTSD, CTTN, DARS1, DCD, DDX17, DDX3X, DEFA1, DIRAS2, DMBT1, DSC1, DSC3, DSG1, DSP, ECM1, EEF1A1, EEF2, EIF2B2, EIF2S1, EIF3I, EIF3J, EIF3L, EIF4B, ELANE, EMD, ENO1, ENO3, ERN1, EVPL, EWSR1, FABP5, FARSB, FBXO2, FLG, FLG2, FUS, G3BP2, G6PD, GAPDH, GARS1, GGCT, GGH, GLRX, GM2A, GOT1, H1-3, H2AC20, H2BC21, H4C16, HBA2, HBB, HNRNPF, HNRNPH1, HNRNPH3, HNRNPK, HNRNPU, HP, HRNR, HSP90AA1, HSP90AB1, HSP90B1, HSPA1L, HSPA5, HSPA8, HSPA9, HSPB1, HSPD1, HSPE1, IDH1, IGF2BP3, IGLL5, IMPDH2, JCHAIN, JUP, KARS1, KPLCE, KPRP, KRT1, KRT10, KRT12, KRT13, KRT14, KRT16, KRT17, KRT19, KRT2, KRT3, KRT4, KRT5, KRT6A, KRT6B, KRT73, KRT76, KRT77, KRT78, KRT8, KRT80, KRT9, LACRT, LAMP1, LARP1, LCN1, LDHA, LDHB, LGALS7B, LMAN2, LMNA, LORICRIN, LRPPRC, LTF, LYZ, MAT2A, MTHFD1, MUC5B, MUC7, MUCL1, MYL6, NASP, NCCRP1, NME1, NPM1, PA2G4, PCBP1, PCBP2, PCCA, PDIA3, PEBP1, PFN1, PGD, PGLS, PHB1, PHB2, PHGDH, PIGR, PIP, PKM, PKP1, PLEC, POF1B, PPL, PRDX1, PRDX2, PRR4, PRSS3, PSAPL1, PSAT1, PSMA6, PSMA8, PSMB6, RAB15, RAB7A, RACK1, RAN, RBM10, RCN1, RPL10A, RPL11, RPL12, RPL17, RPL22, RPL23A, RPL31, RPL5, RPL8, RPLP0, RPLP2, RPS12, RPS14, RPS19, RPS2, RPS20, RPS25, RPS28, RPS3, RPS5, RPS9, RPSA, RTN4, RUVBL1, RUVBL2, S100A11, S100A6, S100A7, S100A8, S100A9, SBSN, SCGB1D1, SCGB2A2, SDR9C7, SERBP1, SERPINA12, SERPINA3, SERPINB12, SERPINB3, SERPINB4, SERPINB6, SERPINH1, SF3B1, SFN, SFPQ, SLC25A6, SPRR1B, SPRR2D, SPRR3, SRSF7, SRSF8, SUMO3, SURF6, SYNCRIP, SYPL1, TGM1, TGM3, THRAP3, TOLLIP, TPI1, TPM3, TUBA1A, TUBB, TUBB4B, TXN, UBA52, UBAP2L, UGDH, VCL, VCP, VIM, XRCC5, YBX1, YWHAB, YWHAE, YWHAG, YWHAZ
